Paper: PMC6722729
Source: Rummagene, which extracts columns of genes from supplementary tables. Genes are given as human symbols even where the study used another organism, and not in the table's order.

Column: toxins-11-00481.nxml--Gene_Name
Caption: seven other genes associated with the estrogen response (see Section 5.2.2). As depicted in **Table 2**  Effect of dietary ZEN (4.58 mg/kg) and equimolar amounts of HZEN (4.84 mg/kg) and DHZEN (4.21 mg/kg) on gene expression in the uterus (d28, n = 6). Fold changes in treatment groups are expressed relative to the control group. Normalized Ct values (ΔCt-values) were used for statistical analysis. Significant differences between groups are indicated with dissimilar superscripts a,b (p < 0.05)ControlEBAG9OVGP1IGFBP4GJA1GAPDHC3S100GCLUODCESR1ESR2IL-1βIL-6
Genes (15): EBAG9 TBP OVGP1 ESR2 RPL4 ESR1 CLU C3 IL6 S100G IGFBP4 HPRT1 GAPDH GJA1 RPL32
